Paper: PMC10686974 (part 2 of 2)
Gene lists read by software from the paper's tables and supplementary files (Rummagene). Names were converted to human gene symbols, whatever the organism studied; row order is not kept.

Column: 41598_2023_47030_MOESM1_ESM.xlsx-ST4-Unnamed_7
Caption: Supplementary Information
Genes (968): ABHD14B ABL1 ACAA1 ACAN ACE2 ACP5 ACVRL1 ACY1 ADA2 ADAM15 ADAM22 ADAM23 ADAMTS13 ADAMTS15 ADGRE5 ADGRG1 ADGRG2 ADH4 ADM AFP AGR2 AGRN AGRP AHSP AIF1 AIFM1 AK1 AKR1B1 AKT3 ALCAM ALDH1A1 ALDH3A1 ALPP AMBP AMIGO2 AMY2A AMY2B ANG ANGPT1 ANGPT2 ANGPTL1 ANGPTL3 ANGPTL4 ANGPTL7 ANKRD54 ANPEP ANXA10 ANXA11 ANXA3 ANXA4 ANXA5 AOC1 APLP1 APOH APOM APP AREG ARG1 ARHGAP1 ARHGAP25 ARSB ART3 ARTN ASAH2 ASGR1 ATP5PO AZU1 B4GALT1 BACH1 BAG3 BAIAP2 BAMBI BCAM BCAN BID BIRC2 BLMH BLVRB BMP4 BOC BPIFB1 BSG BST1 BST2 BTC BTN2A1 C1QTNF1 C2 C4BPB CA1 CA12 CA13 CA2 CA3 CA4 CA5A CA6 CA9 CALB1 CALB2 CAMKK1 CANT1 CAPG CARHSP1 CASP10 CASP2 CASP3 CBLIF CBLN4 CCDC80 CCL11 CCL13 CCL14 CCL15 CCL16 CCL17 CCL18 CCL2 CCL20 CCL21 CCL22 CCL23 CCL25 CCL26 CCL27 CCL7 CCL8 CCN1 CCN2 CCN3 CCN4 CCN5 CD109 CD14 CD163 CD177 CD200 CD207 CD209 CD244 CD300C CD300E CD300LF CD33 CD38 CD4 CD40LG CD46 CD48 CD5 CD55 CD58 CD59 CD63 CD69 CD70 CD74 CD79B CD83 CD93 CD99L2 CDC37 CDCP1 CDH15 CDH17 CDH2 CDH3 CDH5 CDH6 CDHR1 CDHR5 CDKN1A CDKN2D CDNF CDON CDSN CEACAM3 CEACAM8 CEBPB CERT1 CES1 CETN2 CFC1 CGA CGREF1 CHEK2 CHGB CHI3L1 CHIT1 CHL1 CHRDL1 CHRDL2 CKAP4 CLC CLEC10A CLEC11A CLEC4A CLEC4C CLEC4D CLEC4G CLEC6A CLEC7A CLMP CLPP CLPS CLSTN1 CLSTN2 CLTA CNDP1 CNPY4 CNTN1 CNTN2 CNTN4 CNTN5 CNTNAP2 COL18A1 COL1A1 COL6A3 COL9A1 COLEC12 COMP COMT COPE COX5B CPA2 CPB1 CPE CPM CPVL CR2 CRADD CREG1 CRH CRHBP CRIM1 CRIP2 CRIPTO CRISP2 CRKL CRLF1 CRTAC1 CRTAM CSF2RA CST3 CST5 CST6 CST7 CTF1 CTRB1 CTRC CTSB CTSC CTSF CTSO CTSS CTSV CTSZ CX3CL1 CXADR CXCL10 CXCL12 CXCL13 CXCL14 CXCL16 CXCL17 CXCL5 CXCL6 CXCL8 CXCL9 DAG1 DAPP1 DBI DBNL DCN DCTN2 DCTPP1 DCXR DDAH1 DDC DDR1 DKK1 DKK3 DKK4 DKKL1 DLK1 DLL1 DNAJA2 DNAJB1 DNER DNPH1 DOK2 DPEP1 DPEP2 DPP10 DPP4 DPP7 DPT DPY30 DRAXIN DSC2 DSG2 DUSP3 EBAG9 ECE1 EDA2R EDAR EDIL3 EFEMP1 EFNA4 EGF EGFR EGLN1 EIF4B EIF5A ENAH ENG ENO2 ENPP2 ENPP5 ENPP7 ENTPD2 ENTPD5 ENTPD6 EPHA1 EPHA10 EPHA2 EPHB4 EPHB6 EPO ERBB3 ERBB4 ERP44 ESAM ESM1 EZR F3 F7 F9 FABP1 FABP2 FABP6 FADD FAM3B FAP FAS FASLG FBP1 FCAR FCER2 FCGR2A FCGR2B FCGR3B FCN2 FCRL1 FCRL3 FCRL5 FCRL6 FCRLB FEN1 FETUB FGF19 FGF2 FGF23 FGF5 FGFBP1 FGFR2 FHIT FIS1 FKBP1B FKBP4 FKBP7 FLRT2 FLT1 FLT3 FLT3LG FLT4 FMR1 FOLR2 FOLR3 FOXO3 FRZB FST FSTL3 FURIN FUT8 FXN GAL GALNT2 GALNT3 GAS6 GBP2 GCG GCNT1 GDF15 GDF2 GDNF GFAP GFER GFRA1 GFRA2 GFRA3 GGA1 GGH GH1 GH2 GHRL GKN1 GLRX GNLY GOLM2 GP1BA GP6 GPC1 GPC5 GPNMB GRAP2 GRN GRPEL1 GSTA1 GSTP1 GUSB GZMA GZMB GZMH HAGH HAO1 HARS1 HAVCR2 HBQ1 HDGF HEXIM1 HGF HGS HK2 HMOX1 HMOX2 HNRNPK HPCAL1 HPGDS HS3ST3B1 HS6ST1 HSP90B1 HSPA1A HSPB1 HSPB6 HSPG2 HYAL1 ICAM1 ICAM3 ICAM4 ICAM5 ICOSLG IDI2 IDS IDUA IFNG IFNGR1 IFNGR2 IFNL1 IFNLR1 IGF1R IGF2R IGFBP1 IGFBP2 IGFBP3 IGFBP4 IGFBP6 IGFBP7 IGFBPL1 IGSF3 IGSF8 IL10 IL10RA IL10RB IL11 IL12B IL12RB1 IL13 IL13RA1 IL15 IL15RA IL16 IL17A IL17C IL17D IL17F IL17RA IL17RB IL18 IL18BP IL18R1 IL18RAP IL19 IL1A IL1B IL1R2 IL1RAP IL1RN IL20 IL20RA IL22RA1 IL24 IL2RA IL2RB IL32 IL33R IL36R IL3RA IL4 IL5 IL5RA IL6 IL6R IL6ST IL7R IMPA1 ING1 INHBC IRAK4 ISLR2 ISM1 ITGA5 ITGB2 ITGB5 ITGB7 ITIH3 ITM2A IVD JAM2 JCHAIN JUN KAZALD1 KDR KEL KIFBP KIR2DL3 KIR3DL1 KIRREL2 KIT KITLG KLB KLK10 KLK11 KLK13 KLK14 KLK4 KLK8 KLRB1 KRT18 KRT19 KRT5 KYAT1 KYNU L1CAM LAG3 LAIR1 LAIR2 LAMA4 LAP3 LAT2 LAYN LBP LCN2 LDLR LEFTY2 LEPR LGALS1 LGALS3 LGALS4 LGALS8 LGMN LHB LIF LIFR LILRA5 LILRB1 LILRB2 LILRB4 LILRB5 LPO LRIG1 LRP1 LRP11 LRPAP1 LRRN1 LSM1 LTA LTA4H LY9 LYN LYPD1 LYPD3 MAD1L1 MANF MANSC1 MAP2K6 MAPK9 MAPT MARCO MASP1 MATN2 MATN3 MAX MB MDGA1 MDK MEGF10 MEPE MET METAP1 MFAP5 MFGE8 MIA MIF MILR1 MLN MMP10 MMP12 MMP13 MMP3 MMP8 MMP9 MPIG6B MPO MSMB MSR1 MSTN MUC16 MVK MYOC NAAA NADK NAMPT NBL1 NCAM1 NCAM2 NCAN NCK2 NCR1 NDRG1 NECTIN2 NECTIN4 NEFL NELL1 NELL2 NFASC NFATC1 NGF NID1 NID2 NMNAT1 NOTCH1 NOTCH3 NPDC1 NPM1 NPPB NPTN NPTX1 NPTXR NRCAM NRP1 NRP2 NSFL1C NT5C3A NT5E NTF3 NTF4 NTRK2 NTRK3 NUDC NUDT2 NXPH1 OGN OMD OMG OPTC OSCAR OSM OSMR OXT P4HB PAEP PAK4 PAM PAPPA PARK7 PARP1 PCOLCE PCSK9 PDCD1 PDCD1LG2 PDCD5 PDCD6 PDGFC PDGFRA PDGFRB PEAR1 PEBP1 PECAM1 PFDN2 PGF PGLYRP1 PI3 PIGR PILRA PKLR PLA2G10 PLA2G2A PLA2G7 PLAU PLAUR PLIN3 PLTP PLXDC1 PLXNA4 PLXNB2 PLXNB3 PMVK PNLIPRP2 PODXL2 PPCDC PPIB PPM1A PPME1 PPP1R2 PPP3R1 PPY PQBP1 PRCP PRDX1 PRDX3 PRDX5 PRDX6 PRKCQ PRL PROC PROK1 PRSS2 PRSS27 PRSS8 PRTN3 PSIP1 PSMA1 PSMD9 PSME1 PSME2 PSMG3 PSPN PTGDS PTH1R PTK7 PTN PTPN6 PTPRS PTX3 PVR QDPR QPCT RAB6B RABEPK RAD23B RARRES1 RARRES2 RASA1 RBKS RBP5 REG1A REG1B REG3A REG4 RELT RET RETN RGMA RGMB RHOC RIGI RNASET2 RNF41 ROBO1 ROBO2 ROR1 RRM2 RRM2B RSPO1 RSPO3 RTN4R RUVBL1 S100A11 S100A12 S100A16 S100A4 S100P SCARA5 SCARB2 SCARF1 SCARF2 SCG3 SCGN SELE SELP SELPLG SEMA4C SEMA4D SEMA7A SERPINA11 SERPINA12 SERPINA9 SERPINB1 SERPINB5 SERPINB8 SERPINE1 SETMAR SEZ6L SEZ6L2 SF3B4 SFRP1 SFTPD SH2D1A SHMT1 SIAE SIGLEC15 SIGLEC5 SIGLEC6 SIGLEC7 SIGLEC9 SIRPA SIRPB1 SIRT2 SIRT5 SLAMF1 SLAMF6 SLAMF7 SLAMF8 SLIT2 SLITRK6 SMAD1 SMOC1 SMOC2 SMPD1 SMPDL3A SNAP29 SOD1 SOD2 SORD SORT1 SOST SPARC SPARCL1 SPINK1 SPINK4 SPINK6 SPINT1 SPINT2 SPOCK1 SPON1 SPP1 SRC SRP14 SSB ST3GAL1 ST6GAL1 STAMBP STAT5B STC1 STC2 STIP1 STK24 STX6 STX8 SUGT1 SULT2A1 SUMF2 SUSD1 TACSTD2 TAFA5 TANK TARBP2 TBC1D5 TCL1A TCL1B TCN2 TFF3 TFPI TFPI2 TFRC TGFB1 TGFBI TGFBR2 TGFBR3 THBS2 THBS4 THPO TIE1 TIGAR TIMD4 TIMP3 TIMP4 TINAGL1 TLR3 TMPRSS15 TMPRSS5 TNC TNF TNFAIP8 TNFRSF10A TNFRSF10B TNFRSF11B TNFRSF12A TNFRSF13B TNFRSF13C TNFRSF14 TNFRSF19 TNFRSF1A TNFRSF1B TNFRSF21 TNFRSF4 TNFRSF6B TNFRSF8 TNFRSF9 TNFSF10 TNFSF11 TNFSF12 TNFSF13B TNFSF14 TNNI3 TNR TNXB TP53 TPMT TPP1 TPT1 TREML2 TRIAP1 TSLP TST TXLNA TXNDC5 TXNRD1 TYMP TYRO3 ULBP2 USO1 USP8 UXS1 VASN VAT1 VCAM1 VCAN VEGFA VEGFC VEGFD VIM VNN2 VSIR VSTM2L VTA1 VWA1 VWC2 WARS1 WFDC2 WFIKKN1 WFIKKN2 WIF1 XCL1 XG XRCC4 YES1

Column: 41598_2023_47030_MOESM1_ESM.xlsx-ST6-Unnamed_2
Caption: Supplementary Information
Genes (1453): AARSD1 ABHD14B ABL1 ACAA1 ACAN ACE2 ACOX1 ACP5 ACP6 ACTA2 ACTN4 ACVRL1 ACY1 ADA ADA2 ADAM15 ADAM22 ADAM23 ADAM8 ADAMTS13 ADAMTS15 ADAMTS16 ADAMTS8 ADCYAP1R1 ADGRB3 ADGRE2 ADGRG1 ADGRG2 ADH4 ADM AFP AGER AGR2 AGR3 AGRN AGRP AGXT AHCY AHSP AIF1 AIFM1 AK1 AKR1B1 AKR1C4 AKT1S1 AKT3 ALCAM ALDH1A1 ALDH3A1 ALPP AMBN AMBP AMFR AMIGO2 AMN AMY2A AMY2B ANG ANGPT1 ANGPT2 ANGPTL1 ANGPTL2 ANGPTL3 ANGPTL4 ANGPTL7 ANKRD54 ANPEP ANXA10 ANXA11 ANXA3 ANXA4 ANXA5 AOC1 AOC3 APBB1IP APEX1 APLP1 APOH APOM APP APRT AREG ARG1 ARHGAP1 ARHGAP25 ARHGEF12 ARID4B ARNT ARSA ARSB ART3 ARTN ASAH2 ASGR1 ATF2 ATG4A ATOX1 ATP5IF1 ATP5PO ATP6AP2 ATP6V1D ATP6V1F ATXN10 AXIN1 AXL AZU1 B4GALT1 B4GAT1 BACH1 BAG3 BAG6 BAIAP2 BAMBI BANK1 BAX BCAM BCAN BCL2L11 BCR BGN BID BIN2 BIRC2 BLMH BLVRB BMP4 BMP6 BOC BPIFB1 BRK1 BSG BST1 BST2 BTC BTN2A1 BTN3A2 C19orf12 C1QA C1QTNF1 C2 C2CD2L C4BPB CA1 CA11 CA12 CA13 CA14 CA2 CA3 CA4 CA5A CA6 CA9 CALB1 CALB2 CALCA CALCOCO1 CAMKK1 CANT1 CAPG CARHSP1 CASP1 CASP10 CASP2 CASP3 CASP8 CBLIF CBLN4 CC2D1A CCDC80 CCL11 CCL13 CCL14 CCL15 CCL16 CCL17 CCL18 CCL19 CCL2 CCL20 CCL21 CCL22 CCL23 CCL24 CCL25 CCL26 CCL27 CCL28 CCL3 CCL4 CCL5 CCL7 CCL8 CCN1 CCN2 CCN3 CCN4 CCN5 CCS CCT5 CD109 CD14 CD160 CD163 CD164 CD177 CD1C CD200 CD200R1 CD207 CD209 CD22 CD244 CD27 CD274 CD276 CD28 CD2AP CD300C CD300E CD300LF CD300LG CD302 CD33 CD34 CD38 CD4 CD40 CD40LG CD46 CD48 CD5 CD55 CD58 CD59 CD6 CD63 CD69 CD70 CD74 CD79B CD83 CD84 CD8A CD93 CD99 CD99L2 CDC27 CDC37 CDCP1 CDH1 CDH15 CDH17 CDH2 CDH3 CDH5 CDH6 CDHR1 CDHR2 CDHR5 CDKN1A CDKN2D CDNF CDON CDSN CEACAM1 CEACAM21 CEACAM3 CEACAM5 CEACAM8 CEBPB CELA3A CEP164 CEP20 CEP43 CEP85 CERT1 CES1 CES2 CES3 CETN2 CFC1 CGA CGREF1 CHAC2 CHEK2 CHGB CHI3L1 CHIT1 CHL1 CHMP1A CHRDL1 CHRDL2 CIAPIN1 CKAP4 CLC CLEC10A CLEC11A CLEC14A CLEC1A CLEC1B CLEC4A CLEC4C CLEC4D CLEC4G CLEC5A CLEC6A CLEC7A CLIP2 CLMP CLPP CLPS CLSPN CLSTN1 CLSTN2 CLTA CLUL1 CNDP1 CNPY2 CNPY4 CNST CNTN1 CNTN2 CNTN3 CNTN4 CNTN5 CNTNAP2 COL18A1 COL1A1 COL4A1 COL6A3 COL9A1 COLEC12 COMP COMT COPE CORO1A COX5B CPA1 CPA2 CPB1 CPE CPM CPPED1 CPVL CPXM1 CR2 CRACR2A CRADD CREG1 CRELD2 CRH CRHBP CRHR1 CRIM1 CRIP2 CRIPTO CRISP2 CRKL CRLF1 CRNN CRTAC1 CRTAM CRX CSF1 CSF2RA CSF3 CST3 CST5 CST6 CST7 CSTB CTF1 CTRB1 CTRC CTSB CTSC CTSD CTSF CTSH CTSL CTSO CTSS CTSV CTSZ CX3CL1 CXADR CXCL1 CXCL10 CXCL11 CXCL12 CXCL13 CXCL14 CXCL16 CXCL17 CXCL3 CXCL5 CXCL6 CXCL8 CXCL9 DAB2 DAG1 DAPP1 DARS1 DBI DBNL DCBLD2 DCN DCTN1 DCTN2 DCTN6 DCTPP1 DCXR DDAH1 DDC DDR1 DECR1 DFFA DGKZ DIABLO DKK1 DKK3 DKK4 DKKL1 DLK1 DLL1 DNAJA2 DNAJB1 DNAJB8 DNER DNMBP DNPH1 DOK2 DPEP1 DPEP2 DPP10 DPP4 DPP6 DPP7 DPT DPY30 DRAXIN DRG2 DSC2 DSG2 DSG3 DSG4 DTX3 DUOX2 DUSP3 EBAG9 ECE1 EDA2R EDAR EDIL3 EFEMP1 EFNA1 EFNA4 EGF EGFL7 EGFR EGLN1 EIF4B EIF4EBP1 EIF4G1 EIF5A ELOA ENAH ENG ENO1 ENO2 ENPP2 ENPP5 ENPP7 ENTPD2 ENTPD5 ENTPD6 EPCAM EPHA1 EPHA10 EPHA2 EPHB4 EPHB6 EPHX2 EPO EPS8L2 ERBB2 ERBB3 ERBB4 ERBIN EREG ERP44 ESAM ESM1 EZR F11R F2R F3 F7 F9 FABP1 FABP2 FABP4 FABP5 FABP6 FABP9 FADD FAM3B FAM3C FAP FAS FASLG FBP1 FCAR FCER2 FCGR2A FCGR2B FCGR3B FCN2 FCRL1 FCRL2 FCRL3 FCRL5 FCRL6 FCRLB FEN1 FES FETUB FGF19 FGF2 FGF21 FGF23 FGF5 FGFBP1 FGFR2 FGR FHIT FIS1 FKBP1B FKBP4 FKBP5 FKBP7 FLI1 FLRT2 FLT1 FLT3 FLT3LG FLT4 FMNL1 FMR1 FOLR1 FOLR2 FOLR3 FOSB FOXO1 FOXO3 FRZB FST FSTL3 FUCA1 FURIN FUS FUT8 FXN FXYD5 FYB1 GAL GALNT10 GALNT2 GALNT3 GALNT7 GAS6 GBP2 GBP4 GCG GCNT1 GDF15 GDF2 GDNF GFAP GFER GFOD2 GFRA1 GFRA2 GFRA3 GGA1 GGH GGT1 GGT5 GH1 GH2 GHRHR GHRL GKN1 GLB1 GLO1 GLOD4 GLRX GLT8D2 GMPR GNE GNLY GOLM2 GOPC GP1BA GP2 GP6 GPA33 GPC1 GPC5 GPKOW GPNMB GPR37 GRAP2 GRK5 GRN GRPEL1 GSAP GSTA1 GSTA3 GSTP1 GUCA2A GUSB GYS1 GZMA GZMB GZMH HAGH HAO1 HARS1 HAVCR1 HAVCR2 HBEGF HBQ1 HCLS1 HDGF HEBP1 HEXIM1 HGF HGS HK2 HLA-DRA HLA-E HMBS HMOX1 HMOX2 HNMT HNRNPK HPCAL1 HPGDS HS3ST3B1 HS6ST1 HSD11B1 HSP90B1 HSPA1A HSPB1 HSPB6 HSPG2 HTRA2 HYAL1 HYOU1 ICA1 ICAM1 ICAM2 ICAM3 ICAM4 ICAM5 ICOSLG IDI2 IDS IDUA IFNG IFNGR1 IFNGR2 IFNL1 IFNLR1 IGF1R IGF2R IGFBP1 IGFBP2 IGFBP3 IGFBP4 IGFBP6 IGFBP7 IGFBPL1 IGSF3 IGSF8 IKBKG IKZF2 IL10 IL10RA IL10RB IL11 IL12B IL12RB1 IL13 IL13RA1 IL15 IL15RA IL16 IL17A IL17C IL17D IL17F IL17RA IL17RB IL18 IL18BP IL18R1 IL18RAP IL19 IL1A IL1B IL1R1 IL1R2 IL1RAP IL1RN IL2 IL20 IL20RA IL22RA1 IL24 IL2RA IL2RB IL32 IL33 IL33R IL34 IL36R IL3RA IL4 IL4R IL5 IL5RA IL6 IL6R IL6ST IL7 IL7R ILKAP IMPA1 ING1 INHBC INPP1 INPPL1 IPCEF1 IQGAP2 IRAG2 IRAK1 IRAK4 ISLR2 ISM1 ITGA11 ITGA5 ITGA6 ITGAM ITGAV ITGB1 ITGB1BP1 ITGB1BP2 ITGB2 ITGB5 ITGB6 ITGB7 ITIH3 ITM2A IVD JAM2 JCHAIN JUN KAZALD1 KCNIP4 KDR KEL KIFBP KIR2DL3 KIR3DL1 KIRREL2 KIT KITLG KLB KLK1 KLK10 KLK11 KLK12 KLK13 KLK14 KLK4 KLK6 KLK8 KLRB1 KLRD1 KRT14 KRT18 KRT19 KRT5 KYAT1 KYNU L1CAM LACTB2 LAG3 LAIR1 LAIR2 LAMA4 LAMP2 LAMP3 LAP3 LAT LAT2 LAYN LBP LBR LCN2 LDLR LEFTY2 LEP LEPR LGALS1 LGALS3 LGALS4 LGALS8 LGALS9 LGMN LHB LHPP LIF LIFR LILRA2 LILRA5 LILRB1 LILRB2 LILRB4 LILRB5 LPCAT2 LPL LPO LRIG1 LRP1 LRP11 LRPAP1 LRRC25 LRRN1 LSM1 LSP1 LTA LTA4H LTBP2 LTBP3 LTBR LTO1 LXN LY6D LY75 LY9 LY96 LYAR LYN LYPD1 LYPD3 LYPD8 MAD1L1 MAEA MAGED1 MANF MANSC1 MAP2K6 MAP3K5 MAP4K5 MAPK9 MAPT MARCO MASP1 MATN2 MATN3 MAVS MAX MB MCAM MCFD2 MDGA1 MDK MED18 MEGF10 MEGF9 MEP1B MEPE MERTK MESD MET METAP1 METAP1D METAP2 MFAP3 MFAP5 MFGE8 MGLL MGMT MIA MIF MILR1 MITD1 MLN MME MMP1 MMP10 MMP12 MMP13 MMP3 MMP7 MMP8 MMP9 MNDA MOG MPHOSPH8 MPI MPIG6B MPO MRPL46 MSLN MSMB MSR1 MSRA MSTN MTPN MUC13 MUC16 MVK MYO9B MYOC MZB1 MZT1 NAAA NADK NAMPT NBL1 NBN NCAM1 NCAM2 NCAN NCF2 NCK2 NCLN NCR1 NCS1 NDRG1 NDUFS6 NECTIN2 NECTIN4 NEFL NELL1 NELL2 NFASC NFATC1 NFATC3 NFKBIE NGF NID1 NID2 NINJ1 NME3 NMNAT1 NOMO1 NOS1 NOS3 NOTCH1 NOTCH3 NPDC1 NPM1 NPPB NPPC NPTN NPTX1 NPTXR NPY NRCAM NRP1 NRP2 NRTN NSFL1C NT5C3A NT5E NTF3 NTF4 NTRK2 NTRK3 NUB1 NUCB2 NUDC NUDT2 NUDT5 NXPH1 OBP2B ODAM OGFR OGN OLR1 OMD OMG OPTC OSCAR OSM OSMR OXT P4HB PADI2 PADI4 PAEP PAG1 PAK4 PAM PAMR1 PAPPA PARK7 PARP1 PBLD PCDH1 PCDH17 PCOLCE PCSK9 PDCD1 PDCD1LG2 PDCD5 PDCD6 PDGFA PDGFB PDGFC PDGFRA PDGFRB PDLIM7 PDP1 PEAR1 PEBP1 PECAM1 PFDN2 PFKFB2 PGF PGLYRP1 PHOSPHO1 PI3 PIGR PIK3AP1 PIK3IP1 PILRA PILRB PKLR PLA2G10 PLA2G15 PLA2G1B PLA2G2A PLA2G4A PLA2G7 PLAT PLAU PLAUR PLIN1 PLIN3 PLPBP PLTP PLXDC1 PLXNA4 PLXNB2 PLXNB3 PM20D1 PMVK PNLIPRP2 PNPT1 PODXL PODXL2 POLR2F PON2 PON3 PPCDC PPIB PPM1A PPME1 PPP1R12A PPP1R2 PPP1R9B PPP3R1 PPY PQBP1 PRCP PRDX1 PRDX3 PRDX5 PRDX6 PREB PRELP PRKAB1 PRKAR1A PRKCQ PRKRA PRL PROC PROK1 PRSS2 PRSS27 PRSS8 PRTFDC1 PRTG PRTN3 PSG1 PSIP1 PSMA1 PSMD9 PSME1 PSME2 PSMG3 PSPN PSRC1 PTEN PTGDS PTH1R PTK7 PTN PTPN1 PTPN6 PTPRF PTPRM PTPRN2 PTPRS PTS PTX3 PVALB PVR PXN QDPR QPCT RAB37 RAB6A RAB6B RABEPK RABGAP1L RAD23B RANGAP1 RARRES1 RARRES2 RASA1 RASSF2 RBKS RBP2 RBP5 RCOR1 REG1A REG1B REG3A REG4 RELT REN RET RETN RGMA RGMB RGS8 RHOC RIGI RILP RNASE3 RNASET2 RNF41 ROBO1 ROBO2 ROR1 RP2 RRM2 RRM2B RSPO1 RSPO3 RTBDN RTN4R RUVBL1 RWDD1 S100A11 S100A12 S100A16 S100A4 S100P SAMD9L SCAMP3 SCARA5 SCARB1 SCARB2 SCARF1 SCARF2 SCG2 SCG3 SCGB1A1 SCGB3A2 SCGN SCLY SCP2 SCRN1 SDC1 SDC4 SELE SELP SELPLG SEMA3F SEMA4C SEMA4D SEMA7A SEPTIN9 SERPINA11 SERPINA12 SERPINA9 SERPINB1 SERPINB5 SERPINB6 SERPINB8 SERPINB9 SERPINE1 SESTD1 SETMAR SEZ6L SEZ6L2 SF3B4 SFRP1 SFTPA1 SFTPA2 SFTPD SH2B3 SH2D1A SHMT1 SIAE SIGLEC1 SIGLEC10 SIGLEC15 SIGLEC5 SIGLEC6 SIGLEC7 SIGLEC9 SIRPA SIRPB1 SIRT2 SIRT5 SIT1 SKAP1 SKAP2 SLAMF1 SLAMF6 SLAMF7 SLAMF8 SLC16A1 SLC27A4 SLC39A14 SLC39A5 SLIT2 SLITRK2 SLITRK6 SMAD1 SMAD5 SMARCA2 SMOC1 SMOC2 SMPD1 SMPDL3A SNAP23 SNAP29 SNCG SNX9 SOD1 SOD2 SORCS2 SORD SORT1 SOST SPARC SPARCL1 SPINK1 SPINK4 SPINK5 SPINK6 SPINT1 SPINT2 SPOCK1 SPON1 SPON2 SPP1 SPRY2 SRC SRP14 SRPK2 SSB SSC4D SSC5D ST3GAL1 ST6GAL1 STAMBP STAT5B STC1 STC2 STIP1 STK11 STK24 STK4 STX16 STX4 STX6 STX8 STXBP3 SUGT1 SULT1A1 SULT2A1 SUMF2 SUSD1 SUSD2 TACC3 TACSTD2 TAFA5 TANK TARBP2 TBC1D17 TBC1D23 TBC1D5 TBCB TBCC TBL1X TCL1A TCL1B TCN2 TDRKH TEK TFF1 TFF2 TFF3 TFPI TFPI2 TFRC TGFA TGFB1 TGFBI TGFBR2 TGFBR3 TGM2 THBD THBS2 THBS4 THOP1 THPO THY1 TIA1 TIE1 TIGAR TIMD4 TIMP1 TIMP3 TIMP4 TINAGL1 TJAP1 TLR3 TMPRSS15 TMPRSS5 TMSB10 TNC TNF TNFAIP8 TNFRSF10A TNFRSF10B TNFRSF10C TNFRSF11A TNFRSF11B TNFRSF12A TNFRSF13B TNFRSF13C TNFRSF14 TNFRSF19 TNFRSF1A TNFRSF1B TNFRSF21 TNFRSF4 TNFRSF6B TNFRSF8 TNFRSF9 TNFSF10 TNFSF11 TNFSF12 TNFSF13 TNFSF13B TNFSF14 TNNI3 TNR TNXB TP53 TP53INP1 TPMT TPP1 TPPP3 TPSAB1 TPT1 TRAF2 TREM2 TREML2 TRIAP1 TRIM21 TRIM5 TSHB TSLP TSPAN1 TST TXLNA TXNDC15 TXNDC5 TXNRD1 TYMP TYRO3 UBAC1 ULBP2 UMOD USO1 USP8 UXS1 VAMP5 VASH1 VASN VAT1 VCAM1 VCAN VEGFA VEGFC VEGFD VIM VMO1 VNN2 VPS37A VPS53 VSIG4 VSIR VSTM1 VSTM2L VTA1 VTCN1 VWA1 VWC2 VWF WARS1 WAS WASF1 WASF3 WFDC12 WFDC2 WFIKKN1 WFIKKN2 WIF1 WNT9A WWP2 XCL1 XG XPNPEP2 XRCC4 YES1 YTHDF3 ZBTB16 ZBTB17
